Source: Rummagene, which extracts columns of genes from supplementary tables. Genes are given as human symbols even where the study used another organism, and not in the table's order.

Genes (9): BCL6 CDKN1A CDKN2A LIFR NFKB1 NFKB2 PCK1 PPIA TNF
Column: 41551_2026_1618_MOESM1_ESM.pdf-3-Gene

Genes (8): ADIPOQ EBF2 FABP4 IL6 LEP LPL PNPLA3 PPARG
Column: 41551_2026_1618_MOESM1_ESM.pdf-3-Gene_1

Genes (10): CNTF GRB2 IGF1R INSR MTOR PIK3R1 RPTOR SHH TSC1 TSC2
Column: 41551_2026_1618_MOESM1_ESM.pdf-4-v10a

Genes (10): INSR MRPL1 MRPL17 MRPL20 MRPL27 MRPL32 MRPL34 MRPL36 MRPL4 TSC2
Column: 41551_2026_1618_MOESM1_ESM.pdf-4-v10_5

Genes (10): MRPL17 MRPL27 MRPL32 MRPL4 MRPS7 MRPS9 MTOR MYH9 RPTOR TSC2
Column: 41551_2026_1618_MOESM1_ESM.pdf-4-v11

Genes (10): BNIP3 CNTF GRB2 MRPL27 MRPL4 MTOR PIK3R1 RPTOR TSC1 TSC2
Column: 41551_2026_1618_MOESM1_ESM.pdf-4-v11_5

Genes (9): AGRP CLCF1 GPC4 HYLS1 KCNMB2 OGFR PRR20C SLURP2 TLE7
Column: 41551_2026_1618_MOESM1_ESM.pdf-4-v12

Genes (6): EBF2 FABP4 LEP LIPE LPL PPARG
Column: 41551_2026_1618_MOESM4_ESM.xlsx-Fig_1d-Statistic_method; 41551_2026_1618_MOESM7_ESM.xlsx-Fig_1d-Unnamed_0

Genes (5): CDKN1A CDKN2A IL6 PCK1 TNF
Column: 41551_2026_1618_MOESM4_ESM.xlsx-Fig_2b-Statistic_method; 41551_2026_1618_MOESM7_ESM.xlsx-Fig_2b-Unnamed_0

Genes (15): CCL2 CDKN1A CDKN2A CXCL8 FABP4 IL6 LEP LIFR LIPE LPL MMP3 PPARG SLC27A1 SLC2A4 TNF
Column: 41551_2026_1618_MOESM4_ESM.xlsx-Fig_6e-Statistic_method

Genes (22): ADIPOQ BCL6 CDKN1A CDKN2A CYP2A6 CYP3A4 EBF2 FABP4 GCK IL6 LEP LIFR LIPE LPL NFKB1 NFKB2 PCK1 PNPLA3 PPARG SLC27A1 SLC2A4 TNF
Column: 41551_2026_1618_MOESM4_ESM.xlsx-ED_Fig_1-WAT-MPS; 41551_2026_1618_MOESM7_ESM.xlsx-ED_Fig_1a-WAT-MPS

Genes (45): ALKBH8 AZIN2 BCAN CCDC107 CCN2 CDKN2A CHRNA5 CNBP CNTFR CXCL8 DHRS3 EGR1 ELOVL7 FOS FZD7 GPX7 HCAR2 HMGA2 IL6 IRS2 JUN KCNN3 KLHL23 MRPL33 MYL12B NDRG4 NOG PDZD2 PELI2 PENK PKNOX2 POU3F1 PTCH2 PTGS2 RBM12B RHEB SPON1 SRRM3 TFPI TMEM269 TNIK TWSG1 VGLL3 ZFP62 ZNF589
Column: 41551_2026_1618_MOESM7_ESM.xlsx-Fig_4-Fold_change_in_young_vs_old_in_GTEx; 41551_2026_1618_MOESM7_ESM.xlsx-Fig_4-Fold_change_in_young_vs_old_in_WAT-MPS; 41551_2026_1618_MOESM7_ESM.xlsx-ED_Fig_1c-expression_of_11_aging_genes_in_male_and_female_conditioned_WAT-MPS

Genes (30): AEN ALOX15B BDNF CCL2 CCL20 CDKN2B CXCL2 DDB2 DHRS2 DMRTA1 DNAH11 DUSP10 EGR1 EID2 EXO1 GDF15 IL6 KIF2C MAPKAP1 MMP10 NRG1 PAPPA PCMTD2 PTGS2 RGPD3 SFN SLC9A8 TNFAIP3 TRPS1 UBE2E2
Column: 41551_2026_1618_MOESM7_ESM.xlsx-Fig_5-Fold_change_in_young_vs_old_in_GTEx

Genes (12): BDNF CCL2 CDKN2B DNAH11 DUSP10 EID2 GDF15 MAPKAP1 MMP10 NRG1 TNFAIP3 TRPS1
Column: 41551_2026_1618_MOESM7_ESM.xlsx-Fig_5-Fold_change_in_young_vs_old_in_CM_alone_liver-MPS

Genes (24): AEN ALOX15B BDNF CCL20 CDKN2B CXCL2 DDB2 DHRS2 DMRTA1 DNAH11 EGR1 EXO1 GDF15 IL6 KIF2C PAPPA PCMTD2 PTGS2 RGPD3 SFN SLC9A8 TNFAIP3 TRPS1 UBE2E2
Column: 41551_2026_1618_MOESM7_ESM.xlsx-Fig_5-Fold_change_in_young_vs_old_in_CM-pretreated_fat_liver-MPS

Genes (18): ADIPOQ CDKN1A CDKN2A EBF2 FABP4 IL6 LEP LIFR LIPE LPL NFKB1 NFKB2 PCK1 PNPLA3 PPARG SLC27A1 SLC2A4 TNF
Column: 41551_2026_1618_MOESM7_ESM.xlsx-Sup_Fig_1-1-WAT-MPS

Genes (13): CDKN1A CDKN2A EBF2 FABP4 IL6 LEP LIFR LIPE LPL PNPLA3 SLC27A1 SLC2A4 TNF
Column: 41551_2026_1618_MOESM7_ESM.xlsx-Sup_Fig_1-2-Unnamed_0

Genes (14): CDKN1A CDKN2A EBF2 FABP4 IL6 LEP LIFR LIPE LPL PNPLA3 PPARG SLC27A1 SLC2A4 TNF
Column: 41551_2026_1618_MOESM7_ESM.xlsx-Sup_Fig_1-3-Unnamed_0; 41551_2026_1618_MOESM7_ESM.xlsx-Sup_Fig_1-4-Unnamed_0

Paper: PMC13672102
